Source: Rummagene, which extracts columns of genes from supplementary tables. Genes are given as human symbols even where the study used another organism, and not in the table's order.

Genes (20): CDH3, FOXQ1, TESC, MMP3, GAPDH, CEMIP, KLK10, ETV4, KRT23, CST1, GRIN2D, MMP7, CLDN2, MMP11, NKD1, CLDN1, TRIM29, LY6G6D, KRT80, CA9
Column: etm-18-01-0841.nxml--Gene_symbol
Caption: TESC were acquired from GenBank (https://www.ncbi.nlm.nih.gov/nucleotide/). Primers were designed using premier 5.0 software (http://www.premierbiosoft.com/primerdesign/; **Table I**)  Primer sequencesCST1MMP7KRT23KRT80CA9FOXQ1CDH3KIAA1199CLDN2LY6G6DETV4KLK10CLDN1GRIN2DNKD1C6orf223MMP3MMP11TRIM29TESCGAPDH

Paper: PMC6591495
